Paper: PMC9481424
Gene lists read by software from the paper's tables and supplementary files (Rummagene). Names were converted to human gene symbols, whatever the organism studied; row order is not kept.

Column: cm9-135-1466-s004.xlsx-Supplementary_Table_4-DMR_related_Gene
Caption: Supplemental Digital Content
Genes (11): LDHD PDE1C LRRC23 TNF IQCE NWD1 ENO2 CSNK1E C1S ELOVL2 LGALS1

Column: cm9-135-1466-s001.xlsx-Supplementary_Table_1-Gene; cm9-135-1466-s003.xlsx-Supplementary_Table_3-DMP_related_Gene
Caption: Supplemental Digital Content
Genes (12): BLK CCSAP TMEM87B ST6GALNAC5 IQCE ABCB1 FIGN ATAD3B MYOM2 DNAH9 NRP1 DDO
